Paper: PMC8980761 (part 1 of 2)
Source: Rummagene, which extracts columns of genes from supplementary tables. Genes are given as human symbols even where the study used another organism, and not in the table's order.

Column: mmc2.xlsx-Unchanged_Genes_GFP_vs_Mock-name; mmc2.xlsx-Unchanged_Genes_GFP_vs_Mock-description
Caption: analysis of GFP (+) vs. GFP (Low) using the same significance cutoff. Also see **Table S1. Differential expression analysis conducted on GFP (+) vs. Mock in R, related to Figures 2 and 4**  Table S1. Differential expression analysis conducted on GFP (+) vs. Mock in R, related to Figures 2 and 4Total of 19897 significant DE genes were found, of which 1733 were upregulated (9%) and the remaining 18164 were downregulated (91%). 2882 genes were unchanged, adj p-value > 1. Additional analysis details found in S1 or methods
Genes (1644): OR2G3, TAF1L, OR4C6, SIRPB2, HYDIN, AKR1C8, ZIC3, KRT27, B3GNT3, KLRC4, CPA6, RIBC2, PADI6, KRTAP13-1, PRSS41, OR2M7, ANKRD7, TECRL, NANOGNB, PARM1, SIGLECL1, OR52N2, SLC39A2, OR10T2, PRKACG, CFAP47, H2AC4, FCN2, NXNL1, SIGLEC9, OR4C3, OR10A3, CADPS2, LRRC74B, RSPH4A, IFNA21, GPR32, CX3CR1, KRTAP5-9, KDM4E, DRC7, CLEC4M, CEACAM8, CD52, KRTAP7-1, PGA5, CGNL1, GPR101, CA2, TENT5C, GPR148, VHLL, TUBA3E, PRDM9, POU1F1, BOD1L2, KRTAP10-2, LDHC, CCR2, LY6G5C, LRRC74A, JCHAIN, RFPL4B, FABP2, PLD1, GOLGA8J, RBBP8NL, ITIH1, FCRL6, CFHR3, COX6A2, OR1E2, PPP1R3A, H2AC14, KPNA7, EFCAB9, SLC16A12, PLET1, ZIM3, CD86, TENT5D, IFNL1, DDX43, PSG7, CFHR4, KRT77, CAPSL, NLRP6, CD80, SCGB3A2, KRTAP10-11, LGI4, MAJIN, HRH4, CCDC179, SERPINA4, GP9, APOA2, CCR9, OR51Q1, SSTR5, KRT71, DRC1, SCARA5, ACTL9, XAF1, AGMO, C10orf67, TMPRSS11B, GABRR3, MAGEC1, SACK1F, OR5B12, COX8C, SPDYE8, KRTAP17-1, AMTN, GJC3, OTX2, PON1, HELT, SYCP1, ESX1, SPMAP2, SAGE1, CYP7A1, ZG16B, LYVE1, MAPK15, SGCZ, CTRB2, BPIFB3, UGT1A4, THEMIS, EVPLL, KRTAP5-7, TNFRSF8, GLOD5, CASP5, TGM5, IFNW1, LACTBL1, EPAS1, SLC35G3, COL17A1, ZC2HC1B, TRIML2, HBM, SPACA5, KRTAP21-2, PDK4, FCGR2A, HIGD2B, SPO11, TMEM210, UGT1A3, MINAR2, CELA3A, CFAP221, MAS1, MOGAT1, WNT8A, SPRR1A, LCN1, IDO1, OR6V1, GK3, OCM2, AHSG, CYTIP, TAL1, CST8, C2, TRIM51, TMEM252, CBLC, PSG8, CDC20B, TRAT1, CETP, ALDH3B2, KRTAP5-8, GHRH, XCL1, PAX4, POU5F2, SOX10, AMY1C, CCDC185, MMP26, RNF183, SMIM31, ASB5, TFDP3, TULP1, SULT1E1, CSF3R, CCDC83, RNF223, ZC3H11D, UGT1A6, IRX6, MLANA, MAGEB18, OR51B5, IL10, TUBAL3, BAGE3, F11, BATF, MYL10, RPEL1, PRSS55, LRTM1, PRSS48, KRTAP19-1, CAV3, GPR33, LRRC9, LIPC, CLEC5A, CENPVL1, GHRHR, SLC22A12, MYBPH, CCL11, DMRTC2, HBE1, TMPRSS11A, SPMIP9, APOBEC3A, MILR1, DRD3, GTF2H4, CLCA4, ADGRE3, CENPVL2, CABP2, FOXA3, SLC22A2, OAS2, TKTL2, DNAAF1, CTAGE9, KCNJ1, TMEM247, ANGPTL5, CLMN, NEK5, LCN6, RPS18, ORM1, CST1, MAGEA10, MEI4, ODAD1, DEFA5, FAM209A, SPRY3, NTSR2, CRIPTO3, TMEM202, ENPP7, OR10H3, CFAP61, PAH, CIDEC, KRT33B, KRT1, NXPE2, WBP2NL, CCL26, CD300LB, LYPD2, LRRIQ4, FCRLA, AMY1B, C1QC, SPINK8, CDC14C, GPIHBP1, CXorf65, CLEC4E, UCN3, SEM1, CALR3, BCL2A1, DCDC1, CXorf49, TCP11X2, KRTAP23-1, RD3, OR6A2, ODF4, TEX29, OR51D1, OR52E2, PPIAL4G, SPMIP10, GSTT4, TRIM49B, OLR1, GNLY, ASMTL, KLK9, PRSS1, HNRNPCL2, ABI3, LMOD2, LILRB5, SLC2A2, CETN1, CSNK1A1L, GRIFIN, ARL14EPL, HERC5, S100A5, MOGAT2, SLC52A3, C7orf33, CCDC42, HEMGN, CDHR4, RGPD6, TSKS, CRYBB3, FGR, BEND2, CYP1A2, CRYGA, LTA, ACSM2A, FCAR, P2RY12, TPBG, PAPOLB, C1QTNF9, SPACA3, SMCO1, UGT2B11, SCGB2A1, CFAP46, VGLL1, TRPC5OS, OR4D6, SERPINA6, CCN6, GDF2, OR52N4, CTAG1B, SLC35G6, AQP1, PNCK, PIWIL1, KRT26, SPATA31A6, VSIG4, LECT2, SULT1A4, MAGEA3, LIM2, KRT32, SPMIP2, KLK1, OR13C2, PRSS22, CRYBA2, DNAI3, SHCBP1L, SPZ1, TEX44, TRIM49, SLC5A8, RXFP4, CCL21, PSMB11, RGSL1, MS4A4A, SCGB1D2, FGF16, NPY4R, HSD17B3, IGLL1, H3-4, H3C2, CRYGB, DNASE1L3, OR2AK2, DMP1, ALDH1A3, CPXM2, GSC2, OR14I1, H3C7, ASB11, KRTAP2-3, IFIT1B, FCAMR, OR2B11, PTPN20, CCL20, ZG16, CFAP52, ERLN, AREG, ATP6V0D2, GPR18, GOT1L1, MYOC, PSAPL1, H2AC12, KRTAP9-9, TMEM61, AIRE, ADRB3, AGBL2, TIGIT, IAPP, GASK1A, MS4A6E, ELF5, NOTO, CFAP100, PATE2, C4BPA, AKR1B15, PRR29, SIGLEC15, DAW1, FAM20A, TMPRSS11D, RTP4, TAP2, GOLGA8M, MYO1A, CCNO, CSTA, ASB10, LCE1A, SPINK7, TEX47, CP, NUTM2F, TNFSF18, PLGLB2, CR1L, TREM2, SPATA19, ATOH1, ZIM2, IL21, DNAI2, CT83, CD93, KRTAP1-1, PM20D1, PAGE4, ST6GALNAC2, H3-5, IL2RA, MAGEE2, TOGARAM2, ANKS4B, ODF1, LEUTX, CYP2A13, HSD17B2, GNGT1, KLK3, CRYBA4, IZUMO3, DIO1, H3C13, OR6M1, ANKRD30A, CRYGN, SPATA31A7, SIX3, BCO1, CCL17, C10orf90, EYA2, USP17L7, WFDC6, SPRR3, IFIT1, PLA2G4F, H1-5, SPATA3, IZUMO1R, NEUROG3, NXF2B, ACCSL, SLC10A2, KRTAP9-7, TM4SF5, OR1K1, GPR151, UGT1A10, SLC25A31, RHOXF2, CRX, CXCL13, ZIC2, PRF1, EBLN1, IL26, FGF20, CCL5, DNAAF3, H3C11, MYCT1, ZBP1, ODAM, VGLL2, GALP, NPS, CD2, GAST, USP17L1, AWAT2, C13orf42, PRODH2, IL33R, CFAP44, ART1, GAGE10, ZMYND10, EGR4, UGT2B10, IL23R, GLIPR1L1, PRSS38, IFNB1, TFF1, CCDC158, ROPN1, SPATA16, MS4A7, NKX2-8, MYBPC3, GIMAP6, SLC7A13, SSX3, PHGR1, IGSF23, LILRB4, SPANXD, GZMK, NBPF6, TRIM50, SRARP, QRFP, H1-3, PLBD1, BPIFB2, EFHC1, RNF148, RETN, GFRAL, ITLN2, MAGEB5, ICOS, SPANXC, H2BW2, GOLGA8S, DLEC1, ABCG8, FXYD1, PRAC1, SLC22A10, CFAP45, TBL1Y, PIP5K1B, GPHA2, MRGPRE, NPBWR2, OAS1, AIF1, EPHX2, CCN5, DDI1, CCR5, ACTBL2, MEPE, RBM47, RGS1, PNLIPRP1, LMX1A, ST6GALNAC1, ARHGAP40, CYP2C19, PRDM16, STARD6, USP29, IL31, NLRP7, BSND, DOCK8, FHAD1, KIF19, RHAG, PSG9, OR10AD1, SERPINB13, SOX17, GPR142, PADI4, CC2D2B, MARVELD2, B3GNT6, PRR35, LOC100533997, SPMAP1, FRMD1, MMRN1, OR5K2, TNP2, GPR4, HBA1, OR4C46, CARD16, MARCO, ATP12A, SMPX, OR2A7, SPDYE6, C16orf90, CHCT1, TFAP2D, LCK, SPAG11B, MYH13, CT45A1, TSLP, DAZL, CXCR3, CLEC4F, MYMK, LHFPL7, MAGEA8, LINGO4, FBXO39, SLCO1B1, TERB1, CYP19A1, CFAP99, MMP8, BICDL2, LIPF, FYB2, COL11A2, GJB4, TCL1A, RIMBP3B, PTCHD3, ASCL3, FKBPL, PDCL2, GOLGA8G, RAB40AL, SPAG17, SLC7A8, F5, NKX2-3, FANK1, DCDC2, DAO, RNF151, SIGLEC5, MANSC4, SLC6A18, APOC4, BAGE5, OR5F1, RIMBP3C, GBP7, BTBD16, GEM, VWA5B1, ENTHD1, MS4A15, HLA-G, DEFB123, SLC27A2, BSX, C16orf78, DNAH7, CRISP1, RBMXL2, TIPE2, IHO1, FERD3L, HYAL4, SLC2A7, KRT74, C12orf56, PLCZ1, SPAG6, KRTAP10-3, APOL5, UBASH3A, IL17C, RTL3, OR4N2, CD5L, TARM1, PSG11, TXNDC2, LY96, SLC25A2, C19orf67, NPIPA2, SERPINA3, TBC1D21, LBP, CIMAP3, CD40LG, SCEL, CT55, NAT2, CPN1, PLSCR2, GUCA1C, OR4K2, OR5B2, RNF39, ZIC4, EHF, REG1B, GMCL2, IL1RN, TAS2R3, TRIML1, TMEM95, ZFHX3, IL18RAP, SAMSN1, SASH3, IYD, SNTN, SIGLEC8, OMP, FOLR2, CFHR5, SPI1, ATP1B4, LGALS16, CDC42BPG, CD79B, RBM46, CAGE1, ALAS2, ZNF729, OR9A2, ATP13A5, SPRR2F, OXCT2, ADAM29, OCM, OR6N1, COX7A1, ABCA4, DSPP, FAM216B, OCSTAMP, DNAH6, PYGM, DYTN, SUN5, EFCAB12, ATP6V1G3, SERPINB1, ADAM30, SLC26A5, KLRC4-KLRK1, PLSCR5, TAAR2, FGFR2, MCIDAS, TAS2R42, CCDC54, DCANP1, TBX15, GYPE, MYO3B, GIMAP1-GIMAP5, BAGE4, C1QA, TYR, VAX1, RSPH1, CREB3L3, IZUMO2, TMCO2, CDH16, TMEM40, RLN3, IFNG, OR6C1, IL37, MAGEB4, IL18, KRTAP10-5, SLPI, TMEM239, CTSE, KLHL10, HORMAD1, ASB4, OR2T11, RAX, ISX, CCL7, PSORS1C2, UBTFL1, FGF3, CRYBA1, AGRP, ZNF80, MYF6, AKR1D1, IL36B, ALOX5, CCR1, ZBED2, ZNF735, HTN1, PGLYRP2, CCDC33, SLAMF7, GGT6, TIFAB, ZNF280A, MESP2, PNLIPRP3, OR2Z1, EREG, C4BPB, APOBEC1, FCMR, PSMA8, SLC6A19, ATP2B3, GUCA2B, NOBOX, MZB1, CFAP157, KRT20, KLK11, HMHB1, PLN, GJB1, ACSM1, KLRK1, BMP10, LIPM, SPDYC, ASB18, KCNE1, UCMA, WNT10A, GJA8, GPR52, SH2D1B, STPG2, GPR143, CD180, PIK3CG, ZNF648, CCL22, TEX38, IFNE, CSF2RB, CELA2A, KRT17, OR2L2, CIROZ, LRRC31, OTOP2, SMCO2, HEATR9, ARSH, MYO7A, SCGB2B2, TERB2, POM121L2, BFSP2, OR10A2, NCF1, MEP1B, USP26, IFIH1, PROK1, PPIAL4A, GOLGA8F, IQCF3, OR13A1, HBA2, CD300LF, IFI27, LILRB2, CCDC40, SIRPG, H4C4, APELA, NCR2, MAB21L3, OR2T34, ZNF556, PASD1, MCEMP1, OVOL2, NMRK2, TMEM82, RNASE13, LRRC43, GIMAP4, ITIH6, KLHL38, RERGL, AQP12B, OR10J1, METTL21C, SEPTIN4, MROH2A, SYNGR4, SPEM1, AK7, CTAG1A, C5orf58, DUXA, SLC35G4, FMO1, CLDN2, ACOT6, CD209, RHOXF2B, KCNK17, PNLDC1, CIMAP1B, OR10G4, PF4V1, DBX2, MUC13, TCN1, OR7E24, MYOF, SLC25A52, GPR55, MAGEB1, OR6B2, TEKT2, RGL3, OR10H5, INSL6, PI16, FAM217A, FCGR1A, ADGB, UPK1B, PDCD1, KIF12, MGAT4D, CALHM3, CCL14, GSDMC, BTN1A1, IL36R, MAGEB17, CFAP65, PAGE5, TAS2R46, IL24, SH2D1A, CCDC170, ADH4, SPATA31C1, CRTAM, PSG4, KCNJ13, NLRP4, RBP3, KRTAP29-1, OR2G2, HAO1, PNPLA5, KLK13, SLC25A6, FAM25A, OR52W1, C4orf51, CLDN11, CLPSL2, AICDA, CCDC172, TIMD4, CNGB3, S100P, CLNK, ACTL8, HLA-DQB2, TEKT4, LYZL1, FAM9A, INSL5, HBZ, OR2D3, RNF5, UGT2B4, CAMP, UBXN10, BARX2, NME8, CTAGE8, IL12RB1, TMEM89, GPR174, MMP27, GARIN2, SFTPA2, DPRX, BANF2, FABP9, OR9A4, DOK2, TAAR9, UGT1A9, VWA3B, CNR2, IRGM, PSG5, BHMT2, CD300C, SYCE1, ARHGEF38, HES3, CLCA1, MSH5, HHEX, CD1E, POU5F1, NUGGC, LMAN1L, CFAP74, CLEC14A, AGXT2, CFB, C3AR1, PRG3, GOLGA6A, RDH8, HIGD1C, SFTPC, KRT9, OR13C8, C6orf118, FPR3, PRODH, AGAP9, RBMXL3, BNIP5, PSMB8, NPHP1, FAM187B, SERPINB5, HTR1A, SNX20, ACTL7B, CFAP57, C20orf141, UGT1A5, PDILT, AVP, FOLR3, OR4D11, SIGLEC12, SPINK6, IL36G, PKP1, GLYAT, CBY2, KNG1, OR8U3, C16orf54, NXF3, C10orf120, TAS2R40, TRIM43B, ALOX15, LY9, SIGLEC6, PI3, CYP2A7, ABCC12, SERPINA9, ACSM5, TTLL10, DEFB135, PRG2, PITX3, HAMP, NKX2-4, COBLL1, OOEP, BPIFA2, VIL1, GREP1, EQTN, SIGLEC14, FOSB, LILRB1, KLK7, PDE6H, ERVV-2, HHLA2, WFDC10B, SPATS1, XCR1, OR51B4, HEPACAM2, MAP3K19, ACSM6, KRTAP5-4, SPINK4, MRGPRX3, GLT6D1, RGS22, PIK3R6, MRC1, CLDN8, PLA2G2A, ZNF366, OR56A5, SPRR4, SERPINB10, TPSB2, C1orf210, LENEP, FCGR2C, TRIM49C, DCSTAMP, FPR1, OR51F2, PLA2G4E, OR51A7, CFAP97D1, CYP8B1, HJV, DNAH11, HNRNPCL1, C17orf78, KRTAP10-12, PAEP, CXCL9, NXF2, RAC2, TREML1, VWA3A, KRTAP5-11, SULT1A3, OR8H3, SEBOX, CEACAM20, F3, VRTN, LRRC37A2, SLC9C1, FAM81B, UPK3A, ACP7, TMEM114, CST7, OR56B4, P2RX1, OAS3, CSRP3, FFAR4, GIMAP5, H4C1, TAS2R1, MLXIPL, PNLIPRP2, SLC28A3, GSDMA, CD33, LCN15, RXFP2, NT5C1A, PRR23A, CEACAM7, POU4F3, OR5C1, SERPINA11, PGLYRP3, C5orf52, FKBP6, KLRC1, EVI2A, NSUN7, GOLGA6B, AMY1A, CXCR6, GYPA, GRAMD2B, SPATA18, ANO9, NEK11, LGALS12, ZNF84, OR10K1, AOC1, TRHR, IL1B, TTLL4, SCN10A, KIF2B, COL5A3, TAC4, CST2, EVX2, SPAM1, ACY3, LCE5A, CELA1, PLA2G2F, SMLR1, R3HDML, MS4A14, DEFB112, DSG1, ARL17B, CFAP69, RLN2, RNASE7, RAB44, TRIM55, BAGE, FREM2, SULT1C3, DNAI1, AMPD3, ARMH2, REC114, ADAMDEC1, ZNF683, TNFAIP2, SAXO4, DMKN, A1CF, RLN1, DNAH9, TPH2, ZP2, PYHIN1, MMP3, ALLC, OR7C2, GALNTL5, KRABD1, SFTPB, SUN3, TMEM71, CCDC180, TMEM225, CYP21A2, SLC6A13, ISM2, KLF14, POU4F1, BMX, TPRX1, KRT3, CSAG1, TEX19, CYP2B6, ANGPTL8, PRAMEF12, FOXD4L3, ECSCR, OTOL1, SDS, GRAP2, PIGR, H3C3, SPATA31A5, REN, CIMIP1, FCGR2B, ZSCAN5B, EFHC2, OPALIN, FAM3B, PARP14, OR4D5, HOATZ, ACKR5, OR8S1, TPSD1, BSPH1, TRIM48, APOC2, SSMEM1, PANX3, IL5RA, CAPNS2, AQP10, ZFP42, URAD, OR1N2, TBC1D28, H2BW1, DDX60, DNAJB8, TSPO2, HSD3B1, OR4D1, ALX4, KLK12, GPR34, ACER1, SLC25A47, AWAT1, OR2C1, TNFSF8, OSTN, TMIGD1, TPO, PRR15L, TAS2R4, CCDC196, IL4, P2RY13, GPR65, TAS2R10, CLEC6A, SUPT20HL1, STPG4, UGT1A7, DEFB118, MPO, CRYGC, TMEM52B, C11orf91, DNMT3L, GOLGA8O, S1PR4, LPA, TXK, SDR16C5, LYLDT1, LCP2, SAA2, NPIPA3, PAGE1, BHLHA9, GCG, HDC, CACNA1S, SLC4A5, MX1, ADAM33, IRS4, S100A3, KRTAP1-5, SMIM21, KRTAP16-1, MPZL2, WHR1, AMELX, LRRC38, CALHM1, NXPE1, IL19, DNTT, JAML, PPIAL4C, MS4A12, LILRA5, FOXD4L6, ARG1, TSHB, KRT24, SELP, MPC1L, GLYATL3, PGLYRP4, LCE1C, TECTB, C11orf86, SSTR4, CFAP91, KCNU1, OPN5, PRR30, CFAP70, ARMS2, CAPZA3, RSAD2, CXorf58, SLAMF9, TYMP, SPATA31E1, SLC28A1, FSHR, RNF222, WFIKKN2, KRTAP9-6, ZNF705A, LYZ, H4C2, CCDC144A, GMPR, XCL2, TJP3, H2AC17, SAA4, GHSR, CASP14, FOXR1, OR6S1, HTR3D, TUBA3C, ANXA10, NPBWR1, HTR1F, RTP2, CCDC197, PFN3, H2BC3, IFIT3, RPL3L, BEST4, DMRT1, TMEM273, GAB4, ABRA, EFCAB3, TUBB8, NACA2, CHRNB3, SYTL1, GCM2, APOF, SLC17A1, POTEM, G6PC2, IFI44L, PRAMEF11, GZMB, TRPV4, KRTDAP, GALR1, HCAR3, PTPN7, FAM9C, FETUB, PATE3, LRRC10, CALCR, SDR42E1, LY6D, DEFB134, CXCR2, CD96, TNS4, CTAGE1, COX7B2, SPAG8, FLG2, PRAC2, GKN1, CIMAP2, VIT, KCNA1, BTNL8, CXorf49B, UGT1A8, PPP1R2B, FOXD4L4, OVCH1, CD200R1, TRAPPC3L, CCL19, BPIFA3, HTRA4, SMYD1, SPON2, C9, NPVF, HCAR2, RAB19, OR2Y1, PTGS1, CDKL4, OXT, APOA4, RAPSN, POU5F1B, AADACL4, HLA-F, ILDR1, CST5, MAGEA12, KRTAP10-10, IL25, DEFB104B, MPIG6B, C2orf78, H3C1, CCDC70, CABP5, ASIC5, KRTAP5-6, FOXI2, FHL5, AFM, TNFRSF17, PLA2G2C, H2BC14, KRT33A, KLRB1, OR4D10, SIGLEC11, OR1D2, ETNPPL, TNN, CYP2A6, KRT78, PLG, PLA2G12B, FMO3, FOXD4L5, FBXO47, ARGFX, OR8B12, CFAP251, CYP27A1, OTOP1, LCN2, CDA, RCSD1, APCS, FAM3D, SERPINB4, SERPINC1, LRRC72, LRRC71, CSF3, TAS1R1, DMRTB1, CSTL1, TEX101, WFDC8, APOBEC3A_B, RHO, MNS1, SLC24A4, RPGR, IL9, SAMD7, CBLL2, TAAR6, OR2A25, CCDC146, DUOXA2, DEFB127, ADAD2, C7, CARD18, RRAD, GRM8, RNASE10, ZBBX, MRGPRX2, CLRN1, CCDC166, CLRN2, SLC14A1, OR2G6, SPAG11A, GOLGA6L10, IGFBP1, WFDC13, NKX6-3, ROS1, FMR1NB, PRR32, OTUD6A, GPHB5, TEKT1, KIAA1755, ADH7, SLC6A14, FAM47C, CD300E, SLC22A11, CYP4F2, ZP1, TPSAB1, KLHL33, OR10A4, NRM, HTR3C, CATSPER4, KLK15, GPR150, SPRR1B, TAPBP, FAM180A, GPR25, SSX7, GJB3, LDHAL6B, CFAP43, CYLC2, C4orf17, UGT2B7, NR1H4, NID2, TINAG, ACSM2B, GJA4, GIMAP1, CPLX4, CLXN, TAAR5, NLRP8, KIR3DL1, HDGFL1, GNA15, VCX3B, ARMC3, P2RY4, ERBB3, KRT82, MITF, SPDYE4, IFITM5, HSPA1L, TRPM3, HP, DEFB104A, STAP1

Column: mmc7.xlsx-Upstream_Regulator-2000-2021_QIAGEN_All_rights_reserved
Caption: determined by Ingenuity Pathway Analysis using the same gene list as in (A, see **Table S6**)  Table S6. Ingenuity Pathway Analysis, related to Figure 4A complete list of canonical pathways, upstream regulators, and related disease or functional outcomes identified by IPA analysis of GFP (+) vs. Mock shown in Figure 4. Additional analysis details found in S6 or methods
Genes (1075): JUN, RGS20, PHF6, PTPMT1, ID1, CREB3, BRD4, PIAS1, SNRK, WASF1, NFASC, HIF1A, TPM1, BMPR2, MKNK1, RAC1, NUDT21, NTF3, SRC, NEUROG1, DGCR8, COL18A1, DERL1, ESR2, NSD3, HTATIP2, P2RY2, GH1, KCNQ2, IRS2, FOXO4, MMP9, CERS4, KITLG, PPP3R1, EZH2, SDCBP, RAB3B, PHIP, SKIL, CCN4, SART1, CDKN1B, KHDRBS1, ACOX1, IGF1R, MED16, EIF2AK3, MLH1, NRBP2, SPOP, RLN2, TRPM8, A2M, BIRC5, PTBP1, IDO1, RHEB, BAG1, IGFBP2, TNFSF10, DDX5, NGF, HOXD10, SRSF5, DCX, KAT2A, CHRM1, EBF1, RB1, KDM4B, EXOC3L1, DKK1, WNT2, FLT1, CHCHD4, TNF, ZNF106, SRSF3, GLS, DACH1, SERPINC1, EIF4E, CLEC11A, LARP1, PTP4A1, MIA, CYP51A1, HRAS, MED1, MEMO1, L1CAM, ATF6, CD44, INHBA, TWIST2, PRL, TNC, PROK1, PTK2, H1-2, AMOT, ID2, PRNP, FBXO32, LCAT, EFEMP2, IPPK, NRF1, PHB1, HGF, OMA1, NFE2L1, IPMK, IAPP, MTBP, SETD2, MPZ, TJP1, TIAM1, PUF60, CITED2, MEX3A, CTNNB1, NHLRC1, HMGCR, IDH1, NMNAT1, PIK3CA, UBQLN2, HSP90B1, POLG, MDM2, SMYD1, PPP1R1B, ADAMTS5, ANGPTL3, STX3, RBL2, MBNL1, TRAP1, LRP1, FAS, SMAD7, GJA8, CNGA2, SPTAN1, NEUROD2, SLC9A9, ZFP57, WNT5B, BCL6, TCOF1, FBLN2, CACNA1C, DDR2, ANLN, KRIT1, RPS19, EFEMP1, CTSG, AGT, PFDN6, HEY1, INSIG2, AFP, XBP1, CSNK2A1, NELFB, SLC48A1, ERBB3, SORL1, NFYB, GSTO1, MMP1, EGFR, IKZF1, NOTCH1, SFRP1, ITGBL1, RNF139, SAFB2, LAMC1, CX3CR1, UPF1, PTH, GLUD1, PINK1, EGR2, CYP19A1, N4BP1, MARCHF5, UBQLN1, DOT1L, FRAT1, EIF2B1, ITCH, SP3, STUB1, PIN1, CDKN2A, STAT4, CPXM1, PTPN23, GIMAP1-GIMAP5, SUZ12, GATA4, SMARCD3, CLCA2, NEK4, HNF4A, SDC2, PRKCA, CCAR2, PGR, F10, ALDH1A2, PSMB5, PNN, NAT8, CD28, COMMD1, PAG1, HSPA5, SOX4, PLPP3, MXD1, PSME3, RLIM, PRKAR1A, ADRA1B, OLA1, CREM, MYCN, IGF1, ITGA6, LRP6, LMO2, VHL, SPDEF, BMP10, HNRNPA2B1, LIN28B, CCN2, TACSTD2, SEMA7A, ID4, PCBP2, XIAP, ESRP2, CTSB, ESRRA, DVL3, PRMT1, TLN2, ECM1, PLN, HOXA9, CTH, MSI2, ELAVL1, EDN1, CLCN5, SH2D5, SCGB3A2, KDM4A, KLB, U2AF2, POU3F2, ICMT, PLEKHM1, MYZAP, NTRK2, RRP1B, ARG1, HBP1, EXOC7, KLF3, SENP2, SKP2, TOB1, NFKBIA, GLI1, ATF1, PDCD10, NET1, IGF2BP3, GPER1, S100A4, CXCL12, UHRF2, KLF5, ALKBH5, MDM4, SPTLC2, LEP, PRKCE, RHOA, EXOSC3, SYVN1, PORCN, IDE, SLC6A3, GTF2H4, CTNNAL1, PTPN6, FUS, EIF4H, F2R, ATF3, BDNF, MFGE8, ATP7B, HSPA9, SUPT5H, TIMP3, RAB7A, LAMA4, LIMS2, DDX3X, BCS1L, YBX3, DICER1, TERT, RARG, WWOX, UCP1, ACACB, ESRRG, TPM3, SERPINB5, CNTF, ARHGEF25, PPP3CA, STOX1, PPP2R1A, YWHAG, CTSD, RAF1, CDC73, INHA, CCL5, PKD1, BMI1, FOXF2, ELK3, MYC, STIP1, NTRK1, FANCD2, TP63, ACKR3, CPEB4, ABCB4, ZEB1, TRIM37, SMO, APOC3, POR, TEAD2, PKNOX1, ECT2, JARID2, ING1, VDAC1, ITM2B, DPH5, ABCB7, DPH1, CLDN2, ZBED6, FFAR3, MTOR, SOX9, MBD3, WBP2, HBEGF, LIN28A, TFAP2C, PSMD10, PRKCI, TMEM106B, E2F3, NR6A1, CX3CL1, FN1, NSD1, EP300, EPAS1, RFX1, CUL3, APPL1, AP2A1, PDGFA, AXL, SUPT16H, NUP107, TP53BP2, FHIT, ERBB2, SF3B2, TGFB3, MFN2, RUNX3, SP110, CTNNBIP1, ARHGAP31, ERN1, ARNT, NPC1, PTHLH, SOX7, ROCK1, NSUN6, RAC2, LIMS1, WWTR1, SRPK2, NR1H4, EAF2, AFF4, DCLK1, CSNK1E, SNCA, LCK, MBTPS1, HOXA3, TOPBP1, SEL1L, HNF1B, HTT, SBDS, NR3C1, CSF1, DEF6, FZD7, ZFHX3, ATM, RGS2, NUBPL, TRERF1, BATF2, XPO1, RPTOR, EIF3M, FDX2, CD40LG, ESRP1, MID1, TP53INP1, SET, PKNOX2, SMAD3, FBN1, FOXC2, RPS6KA2, G3BP2, STK11, MYCL, NFYA, MED28, SUB1, KDM3A, KRAS, TP73, RAB1B, CDK2AP1, MNT, SF1, RNASEH1, SP4, ANGPT2, FZD8, SLC18A2, IGFBP7, ZNF148, TKT, HEXIM1, MLIP, JAG1, MAP4, BRD2, RUNX2, PPARGC1B, ATG7, ATE1, SIRT1, EDN3, TNIK, ANTXR2, EPHA2, ERG, CDK19, NCOA4, PPARG, PHF21A, ATP1A1, MXD4, CDH13, INSR, GPC3, DDX21, BPIFB1, MRPS18B, SEMA3F, CLASP2, NR1D1, TGFB1, PLSCR1, AHNAK, BSG, LAMP2, USP9X, ATF4, MMP2, RTN4, CDKN1A, AMBN, NF1, CPT1B, SEMA3D, TRIM29, BCL2, ZMIZ2, IRF4, RNF5, POU5F1, CYBA, ST6GALNAC1, AKT3, PTGS2, CXXC4, BTRC, TSC2, DSCAM, HSF1, ACVRL1, OR51E1, CST5, SLC12A6, SHCBP1, NKX2-3, GRN, ANXA2, PFDN5, WNT16, VDR, EGR3, GDNF, MAPK15, FTL, LLGL2, KRT5, ATP5IF1, FAM3B, NUPR1, MCF2L, SNX6, SOD1, CEBPB, ATG5, NEUROD1, SEPTIN5, PRKN, HOXA4, F7, PDE8A, CGA, BRD7, VPS26B, NME3, ERBB4, NRP2, PDGFB, BRAF, FUT8, SPP1, LPIN1, EPO, JAK2, TCHP, PAK1, MAD2L2, PROM1, KCTD11, IGF2, ATN1, TRPC4AP, FGF2, SERPINH1, ITGA5, TGFB2, SAT1, RHOBTB2, SNRPE, RND3, GUSB, KDM5A, BRCA1, OGT, JMJD6, SMARCB1, CYP1A1, PTEN, ANXA7, F3, PURB, APBB1, SLC2A1, NPTX1, FA2H, ERCC4, APP, FLOT1, GDF2, SRSF1, RTN3, FASN, RASSF1, SRGN, IL4, KCNK9, ALDH2, PSEN2, OGA, PDLIM2, FMR1, MLXIP, SRGAP1, RASSF7, ZAP70, HMGA1, DNAJB4, SAFB, TRRAP, PDX1, SERPINA3, ESR1, PMP22, SIRT6, F2, ZIC2, SPRY2, SMAD4, FGFR1, IFNG, INSIG1, RAP1GAP, TBP, EGLN1, LMNA, TCF7L2, COPS5, MLXIPL, GPI, FOXM1, NEFH, LPXN, SSRP1, COPS8, PBRM1, NRG2, NR1H3, MGAT3, PPP1R15B, PCDH11Y, ITGB3, SRSF2, DNAJC3, SIRT2, PPM1A, IREB2, IL2, C1QA, ADRA1D, NKX3-2, FBXW7, IFT88, DDR1, SLC13A1, CAMKK2, CAB39L, CD247, USP8, RBM5, NR4A1, USP42, SMAD2, PLA2R1, CDK1, WSB1, ACAT1, EGF, NPPB, TWIST1, SNCB, AHR, SRPK1, RPS4Y1, SPHK1, MRTFB, GNA12, ROR1, ELL2, ARHGAP5, HNRNPH1, CLDN1, ONECUT1, RELA, CELA1, TGFBR2, PTBP3, WNT3A, GCK, FGF8, CASR, E2F6, SYNPO, CGGBP1, IRAK3, TEAD3, LONP1, SCAP, TAS1R3, PRKAG3, MBOAT7, NUBP1, NAB2, RHO, MSTN, WDFY2, LDLR, NFE2L2, IGF2BP1, TBXT, MUCL1, COL9A1, SIN3B, ATXN3, ADORA2A, UCHL1, NCAM1, CCND2, LDB1, PGK1, NGFR, POFUT1, RBM17, PAK2, PAX3, SOX6, DAB2, KHDRBS2, SREBF1, MTHFD2, ADCYAP1, C9orf72, MBNL3, NPC2, ZMYND10, DIAPH1, DCN, SOD2, AATF, SP1, AXIN1, AMOTL1, DSCAML1, AGRN, MXD3, DDX17, CPE, METTL3, CREB3L2, TSC1, EZR, PSMC5, RPS15, INS, TLE3, CDH2, HDAC7, VCP, FOS, S100A8, MME, NDRG1, NDUFA13, CLOCK, VCAN, PPBP, PTTG1, TIMP2, FOXO3, BANP, CREBZF, JUNB, PPP1R15A, WT1, RDH16, BCAR1, CBLC, MASTL, HOXA10, SFPQ, TFAP2A, MAPT, COLQ, TEAD1, TDG, NCOA1, PPIF, EOMES, MMP12, BAK1, IKBKE, KDM8, STEAP3, PAX5, TET2, LDHB, PML, LAMTOR1, FAAH, IDH2, OSM, MUC1, IL3, TRPM2, CCN1, HDAC2, IL5, CCNA2, TFEB, THRAP3, POSTN, THRB, APOE, RASSF5, NME1, EGR1, NAMPT, ADAM9, CLDN7, MAX, KLHL2, MITF, ADRA1A, SERTAD1, RFFL, PRKG2, POLR3G, PARP1, EHMT2, MLX, HNRNPK, SLC6A2, HNRNPR, ELP3, HIF3A, PRKAA1, TFRC, VEGFA, IRS1, HNRNPA1, RAPGEF1, E2F1, ELP1, MAP2, MAP3K12, ITGA3, THRA, GFAP, KDM5B, FLVCR1, ADAM10, ILK, PIERCE1, CHD4, MFSD2A, MANF, SH3TC2, ID3, MYOD1, MYOC, BAX, CHRM3, GNRH1, RCE1, TXNIP, YAP1, CCKBR, CCN5, PLAG1, FOLR1, FEV, DLST, KIF3A, LRRK2, AURKA, PKM, CIC, THBS1, PRKAA2, NOTCH3, NDUFAF3, PDGFC, PPARGC1A, CREB1, CLPP, GNRH2, GAST, SPRY1, CUL4A, MAP2K5, BCAP31, WNT1, GABBR2, BARX2, RET, AK1, RACGAP1, PLAUR, SETX, SENP8, SUCNR1, NR1H2, TCF4, TFAM, CXCR4, MTM1, TP53, MAPK9, CAPNS1, SNAI1, BOP1, HRG, PSEN1, DNAJB6, MET, TNFSF8, SEMA3C, RAD51AP1, MCF2, CHI3L1, BLACAT1, CAT, ITGAV, NREP, NASP, FICD, MMP3, PTGES, E2F4, RANBP9, CDK9, BCL2L1, DDIT3, HSF2, YY1AP1, LMNB1, ABCB1, H2AX, MRTFA, FTMT, SOX5, NCOA3, NGLY1, SOX11, FLI1, H1-6, RADIL, TSG101, GHRL, COL4A3, TCF3, PTPRR, BMP7, AR, EFNA1, ACTG1, BACH1, MXI1, ST6GAL1, NIBAN2, GPX1, SNAI2, ST8SIA1, PRKG1, THBS4, ACP3, RBM4, VEGFB, FOXO1, SREBF2, NF2, LIMA1, ELOC, CUL4B, CHRM4, COL6A1, MAP4K4, HDAC4, CXCL8, MYCBP, FGFR2, FZR1, PEX5L, EIF4G2, SH3GLB1, FGFR4, ITGB1, BBC3, MELK, TEAD4, CYP7A1, FDXR, SOX17, PLIN5, ARHGEF12, QKI, DYSF, MUC4, RICTOR, PTP4A3, PAWR, PRMT8, FOXA1, MAPK7, SIRT7, DBI, AKT1, SPZ1, AGK, PITX2, PCGF2, KDM3B, CCND1, NOX4, TFEC, LOXL1, CD38, ABL1, SLC30A3, ATP13A2, REST, CHD5, PIK3R1, YY1, BAP1, VAX2, DAB2IP, FGF1, RRAD, AKT2, CAV1, PPARA, CERS3, EPM2A, PPP1R13L, RUVBL1, SAV1, NRAS, FGF4, ACO1, ETV5, TRPC1, TMPO, IL15, NRG1, S100B, CDH1, RHOJ, S100P, PROX1
